Paper: PMC9012035
Gene lists read by software from the paper's tables and supplementary files (Rummagene). Names were converted to human gene symbols, whatever the organism studied; row order is not kept.

Column: 40104_2022_689_MOESM1_ESM.docx-0-Gene_symbol
Caption: dehydrogenase (GAPDH)-, and peptidylprolyl isomerase A (PPIA)-specific primers, which were designed for Sus scrofa (**Additional file 1: Table S1**)  Additional file 1: Table S1. Quantitative reverse transcription-polymerase chain reaction (RT-qPCR) primers. Table S2. The results for the normality test of every parameters (pre-fertilization parameters, litter size, and gene expression) from 21 boars. Table S3. Correlation between pre-fertilisation parameters (sperm motility, motion kinematics, and capacitation status) and gene expression. Table S4. Comparison between all parameters in the heat shock protein family D member 1 (HSPD1) high and low expression groups. Fig. S1. The standard curve and qPCR efficiency of studied genes. Fig. S2. The melt curve and gel electrophoresis image of qPCR products. Fig. S3. ACTB, PHB, HSPD1, and AVPR2 mRNA expression in high- and low-litter size boar spermatozoa
Genes (6): ACTB PPIA AVPR2 HSPD1 GAPDH PHB1
